Paper: PMC11631769 (part 3 of 7)
Gene lists read by software from the paper's tables and supplementary files (Rummagene). Names were converted to human gene symbols, whatever the organism studied; row order is not kept.

Column: 41588_2024_1999_MOESM4_ESM.xlsx-Suppl_Table_5-CK282-Unnamed_3
Genes (1729): UMODL1 NDUFA6 LYPLA1 H4C3 S100A16 GLOD4 ERLIN1 NUCKS1 RPS18 MPRIP SLC44A2 INPP5J NDUFA12 HMGN5 BCAP29 DNAJC2 DMKN DPP7 FRAT2 FSCN1 SQLE DDIT4 SLC25A39 CRABP1 CDC34 ATP5MC3 PDIA4 BUD23 PRRC2C EZH1 TBPL1 CFDP1 GNAS IL1RAP TGFB1 PHPT1 RDH11 CA1 ACTB IFITM1 RBX1 NSFL1C C12orf57 CDK5RAP1 TOMM7 SPN CYYR1 NT5M MAN1A2 HIBADH RBFA EEA1 GRINA DCTPP1 COTL1 MAPK14 F12 SON COPZ1 CUX1 GET3 RAB27B SLC50A1 NR4A2 ARPC1A CENPH DERL1 UBE2V2 BSG COX6C MARCHF7 LAMTOR4 TXNDC5 VAMP2 SEC11C MBP MEST SUMO3 ETS2 IMPA1 GSPT1 CMPK1 CRHBP CLEC12A MAP2K2 TRIB2 NME1 TES PANK2 LMAN2 KDELR2 GTF3A TMEM107 PAXX MT-ATP8 TAPBP GSDMD NUDCD2 LYN TYMS HMGB1 BEX1 UQCRC1 CTSC SMIM26 NPW VPS4B PLIN2 H3-3A KLF9 RPL22L1 RXFP1 FXYD5 SFT2D1 CAP1 FUT8 PUM3 CFAP36 GSS MTDH ITCH KAT8 PRDX4 RUFY1 UBE2E2 DHRS4 KLF13 LCP1 PGAM1 IFRD1 TMEM183A EID1 VPS35 SYF2 SCOC CBX3 VPS41 SAFB PAWR SSBP1 BCL7B ASAH1 RPS15 SPRYD7 CNPY2 CSNK2A1 ISYNA1 PKN1 PFN1 RNF38 BRI3 SREK1 USP3 POLB CDC26 ZFAND3 UBE2R2 GIMAP1 MTSS1 SEM1 ARL5A HSPH1 RBM3 CENPX KCTD20 C1orf162 PSMB9 LMO2 GFI1B RAB5IF ATP5PB SLC25A11 MFAP2 HLA-A USP22 RPS6KA3 GOLGA7 SOD2 EPCAM SLC39A4 NPDC1 YWHAZ GATD3 TPSAB1 ZFAND2A HOXA9 RBM39 RAD21 LEPROTL1 TK1 PTTG1IP STAU1 HLA-B UFD1 RNASET2 SRSF6 GMFG GAPDH EIF2S2 PRKAR1B GSTO2 TENT5A PHF20L1 ESF1 PDE4B MAP3K13 EVI2B SLC16A3 SPINT2 RBPMS PRKRIP1 PITHD1 CDK2AP2 ITPA IAH1 GSTK1 TMEM256 HDGF MRPS33 IGFBP7 TMEM106C MAP4K4 CENPB ATP6V0D1 ARID5B SAT1 TALDO1 GNAI2 GTF2I CTSA BTG2 HEMGN NANS LTC4S CHID1 ELN PDCD5 TAX1BP1 SAMD1 H3C4 BANF1 PIK3R1 PTBP3 TMEM134 ZEB2 MRPL12 YWHAE CYB5R3 AKR7A2 C1QBP VIM GFUS SNRPG DRAP1 IFT57 AHSA1 FKBP4 BEX3 SMIM29 MAPKAPK3 NAXE PGP TAF11 CHCHD2 MYO1G LY86 ARL4C TNNI2 PABPC4 MLF2 TUBA1B HSPA1B TP53I13 CENPM BTG3 SNORC RPL7 IRS2 PPIL1 SERPINB1 DPYSL2 LMO4 ETS1 AUTS2 YWHAG MRPL37 GRN GLI4 HLA-DQB1 SLC2A3 PSMD1 HLA-DRA UQCRQ COX14 DYNLRB1 CDCA7 UQCC1 NDUFB6 AURKAIP1 NDUFB8 RPS6 HMGXB3 UHRF2 URM1 SMARCA2 KIAA0930 ILKAP GART MYLK2 GALNT2 CAT C1QTNF4 PAPSS1 FAM89A NUDT5 RNH1 MRPS28 TMSB4X NICOL1 IMPDH1 DUSP6 MT-CO2 EIF6 VAMP8 RNF8 ZFTRAF1 PAFAH1B3 NIPSNAP2 TNFSF13B RBIS LIMS1 PLEKHF2 CTSB AKIRIN1 TIMP2 TXNDC17 ZFAND5 MIB2 AREG EIF4G2 CKS2 RHEX ETHE1 C1orf21 FCER1A NOP56 ALOX5AP CCM2 SARNP SELL TMEM167A MSRB3 NFE2 PIGP SH3BP1 DDAH2 SOX12 SNX2 PSMB7 HNRNPAB NDUFS6 HLA-DRB1 TMEM230 TMEM121 RPN1 LSM1 RPS3A HMGB2 ERP29 C6orf89 TGFBR1 GNPTAB APOE KRT10 SLA2 RAB32 EVL DNAJC9 CALD1 CD52 MXI1 CKB PPP1CC TTC19 PLK2 METRNL SERINC3 RPS27 TMEM219 SNF8 SLC35B1 H2AC19 TAOK3 S100A10 S100A11 ESYT2 BAG1 SMIM19 RAB34 ASXL1 IGFBP2 PPIP5K2 C12orf75 CMC2 IVD GPATCH4 CFAP298 GBP5 MRPL58 PLTP BCL7C MAPKAPK2 MPP1 CDKN2D HGF ARPC1B CLEC7A LACTB2 SLA CACYBP GNG10 ATP1B1 PRDX2 GNG11 LAIR1 SNRPB COPS7B HBD GIMAP7 MRPS18C ERG28 FNTA FHL1 TGIF2 PHF20 NME4 PSMA7 MT-CYB TWF1 ARPC3 RNF130 CD81 ACE AGO2 ELK3 RPL7L1 COPS5 SNRPN ZDHHC5 SLC2A5 CCT8 RAN ARMC1 TMEM273 ALDH3A2 EIF3K VASP CHMP4B BRI3BP TMBIM6 PPA1 MPDU1 RALGPS2 UQCR11 SNRPD1 ARHGAP4 RNASEH2C SEPHS2 EEF1B2 PSMB10 ISG15 STAT5A AP2A2 PLEKHB2 UBR5 UBE2G2 ITM2A VGLL4 SKIC3 CORO1A GNPDA1 ACSS1 TCEAL8 LAP3 TRAF3IP3 B2M SEPTIN6 TNFSF13 DLGAP3 ATP5F1B EZR PNP TCEAL9 BACE2 SLX9 RALB PKM MCM3 CALCOCO2 ELOB GNAQ POMP RCSD1 MGME1 LAMP1 ATG101 MTA1 JUN TLE4 ZDHHC2 ANXA2 MRPL14 APRT ZNF428 TRIM8 UQCC2 PLXDC2 FKBP5 SMIM15 GLRX5 DYNC2I2 TIMP1 H1-10 BRAT1 C19orf53 COXFA4 AR ARHGAP22 FTH1 CCNQ SOCS3 TLN1 COMMD7 PPIH DUSP2 CALU SSU72 R3HDM1 SLC25A33 ABHD14A IL16 IQGAP1 HOPX KGD4 CYC1 CD74 MRPL15 GSTP1 TUBB HS6ST1 RRP1 APLP2 RANGRF LEPROT SEC61B RUNX3 PDRG1 AP2S1 RPP21 HLA-DPB1 TSTD1 BNIP3L UBAP1 GCSAML MRPS15 VCP EIF3B CST7 TCEA1 PPHLN1 RPAP2 BOP1 NRXN2 PABPC1 SYNGR1 ETFB IFI27L2 PCMTD1 VPS28 MYADM TSC22D1 TSR1 CTSS DNPH1 HSD17B10 RPLP2 NRGN COPS6 PLK3 DNAJA1 GALNT11 NUDT14 SMIM10 PGLS RBCK1 UCHL3 NUP50 MICOS10 PPP1R35 HMGN1 MATK ID2 TMEM98 ZKSCAN1 SPI1 BACH1 COX7B PPP1R14B FUOM UXT BACC1 CNTLN PAG1 BIN2 SH3BGRL HPGD BRK1 RNF114 CD55 FAM117A CHCHD10 TAGLN2 PHACTR1 CNPY3 ATF7IP2 TERF2IP PCM1 CASP3 BST2 GCSH UBE2F HACD4 NPM3 KNOP1 PLSCR1 RPL30 CTDNEP1 TAF15 DPM3 EDF1 DOK1 CD82 LRIF1 TPST2 HIGD2A NAPRT ADGRB1 EIF1AX ZNF521 DCPH1 HCK TMEM97 DIPK1B JUNB UBE2V1 DAZAP1 RPS4X CLDN10 HHEX LRBA SEC61G TOMM6 IGFBP4 SPINK2 NSA2 FYB1 TPX2 CYCS NXT1 SPRY2 RNASEH2B OAF STK24 DST CAVIN2 LYL1 CD7 MRPL23 PCBP2 MAPRE1 SH3BP2 HLA-E PHGDH CPA3 ABRACL CLEC9A UQCRC2 UQCR10 AVP PYCARD LAPTM4B NFKBIZ SPATC1L SNCA TPSB2 NDUFB1 CPNE1 SUMF2 SRI PKP4 CRIP1 PGK1 YPEL3 PMPCB IGF2BP2 NUDT16L1 DNAJC12 CYRIB BCL2L1 TIMM8B PLP2 DNAJC1 GDF11 SH3BP5 AGTRAP TMEM248 RFLNB LPAR6 MAN1A1 NDUFB7 IRAK4 FAM216A CCDC71L PRADC1 ARRDC3 IL17RE COQ4 TMBIM4 DCAF13 ABHD12 BMP2K STMN3 VPS29 YWHAB HSPA8 SDHAF3 CCDC107 TAFA2 ALDH1A1 COX4I1 MFSD1 TBC1D10C KLF10 HSF1 BDP1 TM4SF1 MTPN TCF4 CSF3R OXR1 IL2RG PSMD13 COX17 DNAJB6 POMC RPL26 PRELID1 SPATS2 PDLIM1 PPP4R3B BTF3 LTB MDK OLFM3 SLC43A3 PLEK TSR3 CHRDL1 HDDC2 SGK1 TSPAN4 CDK6 GIMAP5 ICAM2 ARMH1 RPS24 PRPF6 MRPS24 ATP5ME BLVRB NSD3 ANXA1 C9orf78 UBE2E3 MYC LYAR FAIM ELP5 SELENOW PHACTR4 GALE PLPBP VAMP5 KRT18 CD34 PEMT RRBP1 RAC3 ILRUN BRWD1 RSL1D1 DEAF1 APMAP PSMD8 FAM111A GOLPH3 MRPS34 PSMB1 AIG1 H2AC11 SBDS PCNA HSP90AA1 TMEM11 NSMCE2 TNFRSF18 ATAD5 MAZ ROMO1 RNASEK MCM5 BCAP31 YBX3 TRMT6 H1-2 MBNL1 RIOK3 FADS3 SYTL4 RASD1 ATP5F1E SLC25A29 DDX5 THEMIS2 HSP90AB1 ATP6V1F TBCA DIAPH2 ANXA5 HDAC1 PBX3 GNAI1 CEBPB REPIN1 COPE SASH3 NDUFAF2 DYNLT5 SERPINE2 SLIRP SMU1 CDKN1C ELMO1 SHARPIN LGALS9 PCCB IFITM2 GINS2 PPP4C APP CCDC25 CDC5L VPS16 SRPK1 UQCRB H2AC6 COA8 ZHX1 KDM5B R3HDM4 GNA15 GABARAP EFR3A RNF216 ALDH9A1 CLEC2B MLLT3 UBE2N CCND2 ARF5 UBE2I MKKS PURA RACK1 OARD1 ANKRD28 GAMT DNMT3B SPAG7 NDUFA11 EMC7 TOPORS STON2 SLC25A6 SOX4 INPP4B DEF6 CIAO2B PLAAT4 RAB2A PTPN7 THY1 PTGES3 SYAP1 BBLN RNF138 SREK1IP1 MFF PTPRC GYPC ACAP1 SH3KBP1 CXCR4 NDUFA5 LYZ PA2G4 NDUFA3 ANXA6 PAFAH1B1 AK4 SNRPE GLRX STK25 DSN1 NDUFB9 STK4 ZNF76 CRCP DIP2B BORCS8 RPS2 UCHL1 SEC23B CMTM6 NET1 MAF RB1CC1 HMG20B FHIP2A MZT2A PPP2R2A BEX4 SYPL1 TLNRD1 RUNX1 TPT1 RTCA NDUFC2 CAPG ZNHIT1 ADH5 SH3PXD2A CCT6A CHD1 RNF187 RTL8C COX7C CUL4A MTCH2 HLA-DMA GTSF1 RRP36 STX8 HOOK3 MED10 PARP1 HNRNPH3 ARRB2 CTSW PPP3CA NDUFB10 TRPM2 AK2 MACROH2A1 RAC1 ATF3 CEBPD SIL1 MZB1 LGALS3BP SLC25A5 TRAPPC2L SRGN CHMP5 SYNRG NDUFS8 RPS21 NDUFB3 ABHD5 MOK NGLY1 CDT1 CHCHD7 SRM SDF2L1 MRPL3 TUBA1A CLSPN SSNA1 HSPA5 CALCRL YBX1 TAB2 SCAND1 ZNF706 SERPINB6 TUBB6 CPVL TESC NDUFS7 C1orf122 IL27RA CENPF LMNA NDUFB2 PCMTD2 NAP1L1 PTGR1 ACSM3 PXMP2 DLK1 PSMB6 TRAM1 LSM4 ATP6V0C ECHS1 CENPK NCOR1 SSBP2 NDUFA13 EML4 TCEAL3 CCDC59 SND1 TNFSF10 CCAR1 EAF2 MAF1 SNRPF DEK TCF25 RPL7A SET TXNL4A PFDN6 AAR2 ORMDL2 GIMAP6 TPM4 NPR3 IDH2 PSMB8 CTSD ATP5IF1 PPP6R1 IFI6 IMPDH2 AKT1 POLR2K PNRC1 PPP1R16A ITGAE ANP32B EPB41L2 PSMB2 GPI TCEAL4 DHFR IL1B GGH SLC25A37 TM9SF3 ZNF106 RNASE2 TSPO BTG1 ELOC POLR2F EBNA1BP2 SAMSN1 TMCO1 CHLSN RPL35 MIF NACA ELF1 SARAF TNFRSF25 PRMT2 TEC CYP51A1 ZNF467 TAF1D PRDX5 SLC66A2 KCNIP1 PRAME NFIA HCST ACTN1 EIF5A HLA-DPA1 LLPH CYBA TLE5 MT-CO3 TZMP1 H1-3 EMID1 NCF4 SPTBN1 GMPR ADGRE5 COX5B GTF2A2 PFKL EMC6 SPRY1 THEM6 AIF1 COX6A1 SLC52A2 CCDC42 ATP5MF STK38 POLR2L RAB5A DBI HSBP1 SUGP2 PTP4A3 FCGR2B BANK1 SUCLG2 RPS20 SDCBP MARCKSL1 NUDT8 EIF2AK1 ARHGAP5 PDE6G PRPSAP2 MIS18A NSRP1 SMARCE1 FOS SRSF7 GMDS SCAF11 PLAC8 EIF2AK2 ISG20 PTK2 TFPI CKLF TTC39C IQGAP2 ATXN7L3B DRG2 PPT1 ADNP CCDC144A GNG2 ZNF804A IRAK3 HOXA10 TPD52L2 MXD4 TM9SF2 ATP6V1G1 GADD45B PSMA4 GP1BB MAP3K8 ARHGDIB NEURL1 LUC7L3 PUS7L RPL13 CD9 ATP6V0E1 RGS19 MSN RPL23A SVIP TM7SF3 PMAIP1 PCLAF LRPAP1 PSMF1 ME2 NUFIP2 RPL26L1 RENBP TBL1X ATP5MK PRSS57 KPNB1 CAPZB PCDH9 H1-4 POP7 CST3 TSC22D4 TOX PROM1 EPSTI1 PCMT1 TMX4 GSTM3 ENY2 SOCS2 PRIM1 CLU IFITM3 SPOCK2 ERGIC3 TMEM205 CD3D MT-ND2 RPN2 PRPS2 COL6A2 STAB1 ZNF385A POLD3 LSP1 ETV6 RANBP1 SEC13 CMSS1 OFD1 UBE2D4 SIGIRR SOD1 CHMP6 DCXR ATP6V1C1 PEPD PSMG3 MRPS23 POLR2J SELENOH MT-ND4L PRR5 SNRPC N4BP2L1 ITGB2 HIF1A HSPA1A CFH RMDN1 CAMTA1 CNN2 RPAIN DUT UBAP2 PFDN4 RCBTB2 EXOSC7 LY6E AZIN1 TSR2 LSM3 CAPZA2 MGST3 LARP4 CSTB NDUFAB1 CISD1 BIN1 HSH2D MT-ND5 TUFM ZFP36L1 SUZ12 R3HCC1 DCTN3 PTPN6 CCDC167 FGFR1OP2 TPGS1 NUDC IFI30 MAD2L1 TRAPPC5 NME2 BAALC EPHB6 SRP14 ST6GAL1 AGPAT3 MEA1 GLUL ATP6V0E2 MT-CO1 CHRAC1 NASP SMC5 CIBAR1 FAM107B RPS23 CD33 HLA-C ARL6IP1 RPL31 HLA-DRB5 NUP42 COX10 TMED9 FAM110A RPL12 B3GNT5 EIF4H SIVA1 MSRB2 MTURN ACY3 CLEC11A MRPS26 ATP8B4 OAZ1 CITED4 UBL5 BZW2 COX19 DYNLL1 GORASP2 PTAR1 PPDPF CCND3 CRLS1 FKBP1A METTL2B ID1 USP14 CD164 KLF6 GNB2 VIRMA RGS10 UROD MT-ND3 PLAGL2 VAV3 BNIP3 B4GALT2 ITM2C STMP1 TOP1 OCIAD2 SMAGP FBXW5 TRAPPC10 IGLL1 EFNB2 HSBP1L1 ATP5MC1 SLC38A1 INTS10 TRIM24 NUCB2 PLAA PSMD14 MRPS10 FKBP3 TST AKAP9 PRDX1 ARPC5L DRC11 PTP4A2 NUSAP1 SLC18A2 MRPL16 LITAF NECTIN2 NHERF1 ERICH1 SNRPB2 DOCK8 GTF2E2 CD99 S100A4 ELAVL1 PIAS2 TRIP6 PRKDC ABCF2 GTF3C6 MGST2 STK17B TESPA1 CHST13 ATP6V0B NAA20 NT5DC2 EIF4B HM13 KLF2 PSMA5 PDE9A UCP2 NHP2 BRD2 MANF ACTG1 MLC1 EREG HDGFL3 H1-5 FAM241A RNF24 DGKA PMP22 PHF14 SEPTIN7 HSPB1 HSPA4 HNRNPC SH3BGRL3 RANBP2 JAML RRP1B FDPS PIGU MCPH1 VRK1 FCER1G PPIA DNAJC15 TOP2B ARL6IP4 RBM28 CHD3 HLA-DMB LST1 PLCG2 CDKN2C IARS1 SNRNP25 METTL26 CCNI UROS CLTB MGST1 TPM2 VDAC3 H2AC25 SLC33A2 TPI1 MT2A CBX1 BMI1 CDK5RAP3 RRAGA GPS2 XRN2 PDAP1 CNOT7 PSMA2 FCGRT PRPF8 VDAC1 NOP53 NUDT3 DDIT3 MPO EIF3H PAXBP1 GIMAP8 PEBP1 MED30 CYTH4 RWDD1 MICOS13 REXO2 DSTN PXDN GBP4 EEF1A2 STARD3NL RALY MDH2 H3C2 BAZ1B TM9SF4 MRPL51 AHCY CLDN15 RPS8 TXLNG CYP7B1 SMDT1 ODC1 XXYLT1 EDEM2 ADISSP LGALS1 GPAA1 ASF1A SPECC1 GSN SMIM3 JPT1 CPXM1 RPL8 UBAC1 MPC1 STAU2 SLC39A3 CEBPA SRSF10 RPS15A KMT2E MT-ND4 FIS1 NENF DLGAP4 SPCS1 CXXC5 FDFT1 STK17A GRHPR STOML2 CD44 LAPTM5 UFC1 PARK7 DNASE1L1 WFDC1 DDRGK1 AK6 CREG1 PODXL2 FASTK MTFP1 AARS1 NAA38 NFKBIA CDS2 MMP24OS COMMD1 ZFP36L2 SMAD3 ALKBH5 CYB561 HADH WIPI2 H2AZ1 RNF167 HMGN3 PTDSS1 POLR1F SLC40A1 TTC3 RPL36 ARF1 ADI1 CD320 PDXK RPS19BP1 N4BP2L2 ATP6V1H RABEP1 TXNL1 RALA TSPAN7 STT3B NAA10 IDE HEBP2 TUBA1C EIF4EBP1 BASP1 XBP1 MRPS5 KLRG1 HIPK2 CANX MTCH1 CEP57L1 PIM1 NSMCE1 FAM50A NCOA7 SATB1 BZW1 NDUFV3 GALNT6 GCHFR SMS PHF19 AKAP8 LDHB NRIP1 TRAPPC1 HELLS CA8 RIPK2 LAMTOR2 ARFGEF1 XAF1 RANBP6 GLO1 CLTA BHLHE40 PPP1CA RBFOX3 SMIM24 CD302 PDE10A DTD1 IRF9 ZC3HAV1 RHOF SLC25A3 MRPL28 CAVIN1 TNFRSF1A FLOT1 CEP70 ACTR3 IDH3B RGS18 ATP5PO COPB1 RTF2 CYTL1 MPC2 PUF60 TEX261 RHEB ATP5MG SRRM2 CCDC171 BEX2 TYROBP XIRP2 TBC1D23 CD69 UBE3A EMP3 CCT5 CXCL3 PSIP1 PSME2 MYL12A AP1S2 TRPC4AP KLHDC8B CHD9 TNFRSF4 RPS26 TOB1 TRIP12 PSMD9 SSBP3 NPM1 GHITM BAK1 HSPE1 FABP5 TOMM22 RAP1B H3-3B TXNIP RPL39 CRNKL1 ATXN10 ARL16 CCNG1 GRSF1 NAP1L4 LRRC75A TOMM5 EIF4A1 BLOC1S1 IFI44L CA2 PARP12 TLK1 ST3GAL1 NT5C3A KIF2A MYL6 TNIP2 GOLGA4 MED13L FHL2 NOL4L TBXAS1 TIMM10 GUCY1B1 SNX5 TRPS1 ATP5MJ CSDE1 TFEC PTPRA SELENOT MTERF3 MT-ATP6 PYGL SCN9A HTRA3 LAMTOR1 MACROD1 MRPL13 MRPL2 STXBP6 ACSL4 PHB1 DNAJB1 FYTTD1 DPPA4 SETBP1 EEF1D SQSTM1 ZCCHC7 GMNN SRPRA TEX30 LAT2 CRYGD ATAD3A PTMS NAPG ABHD17B

Column: 41588_2024_1999_MOESM4_ESM.xlsx-Suppl_Table_5-CK349-Unnamed_3
Genes (536): TPP2 EEF1AKMT1 POLR2L ARGLU1 RPL36A LSP1 TAF15 PTMS ANKRD28 RANBP1 NDUFC2 TTC17 PAN3 RPL21 FOXRED1 TMEM38B GADD45B EIF3F CHID1 CUL4A DUSP1 HLA-B NAP1L4 SLC38A1 CCND2 SP110 HLA-DMA TUBGCP3 CEBPB TEX30 CD59 DNAJA1 TPI1 ARHGEF7 PPFIBP1 TLN1 PPP1R10 FAM76B TYMS MICU2 SNRPF AHNAK TSPAN2 APLP2 CDK2AP1 DNMT1 CCNG1 LIMS1 DNAJC4 PSMG1 CD81 PRDX4 P4HB BOLA3 RPLP2 MED13L MSN STT3B ZC3H12C RPS13 XPO4 EBPL SLC25A5 GP1BB MRPL20 RAN CD74 SIVA1 MTG1 ANXA1 IFT88 PSPC1 HLA-DRA TKT EIF3M NDUFA8 AKR1A1 LATS2 RPL9 RNF130 SERF2 BAG2 PSMB5 MRPL23 CAT HLA-DPB1 TSPAN4 HEXA TAF1D BIVM NDUFAF3 NACA COPB1 RPL32 UROD EEF1D NET1 CCDC82 CALCOCO2 GNAI1 TALDO1 DKC1 PTPRC ATP5F1E SELL CALM3 RHEX BIN1 VPS13A H1-2 MACROH2A1 TXN CARS2 KDELR1 S100A10 KLF10 IL1B GADD45GIP1 RPS24 H1-10 TCEA1 RBM17 TSC22D1 RBM26 SOX4 SKA2 PPP1CA GLIPR1 CAVIN1 RPS20 ZMYM5 NDUFS6 CREG1 LITAF CLN5 EIF5 ST3GAL4 LAMP1 RPS8 APEX1 RPL30 GLRX5 CXCL3 HSD17B11 DDX6 CD151 NSD3 S100A11 TM7SF3 CXCR4 TNNT1 RDX CKB FOS MAPKAPK3 PRDX3 CD37 STK17B MRPS34 IGLL1 PPM1G TUFM PARP1 HLA-DPA1 TMEM123 NOLC1 RBIS PRDX1 ITGB1 SSR3 TRPS1 CTHRC1 TUBA1A CPAP DDAH2 JUN PCMTD1 RNASEH2C CD164 CD53 CIRBP NRXN2 ELF1 TAF10 GTF3A IGFBP7 RAB2A CASP4 FERMT3 YWHAZ DPPA4 HPRT1 CDKN2C S100A6 EMB IFI6 CCNL1 COMMD6 IFITM1 TM9SF2 PRR13 TMEM25 FRMD4B HMGA1 FCGRT MRPL57 UBAC2 TMEM126B CCT3 LAPTM4B NAA10 LST1 TCF4 SEC11A PDIA6 RNF168 HDGF SERBP1 SPINT2 NASP HPGDS GSTM5 KLF6 H2AX HSPA1A PRDX2 DUSP2 RBMS1 LAPTM5 IFITM3 CHORDC1 MDH1 FKBP1A ID1 HMGN1 ERICH1 ATP5PB LAPTM4A SLC9D1 RPL12 SH3BP5 ERCC5 ATP5F1A ARPC4 DEAF1 CD79B CRIP1 PGLS CSF3R JUNB LRRFIP1 SP100 SRP9 DIS3 EI24 CST3 TOMM40 SMYD3 CCT5 UBE4A CTSW NBN MLLT3 REXO2 PTMA CHCHD10 MT-ATP8 ATP5MG GSN ANGPT1 FLT3 NUDC TOLLIP CALHM6 MCL1 SLC25A3 PHACTR2 RPS4X CRYL1 PCNA RHOBTB3 SPCS3 TFDP1 ZMYM2 ENY2 SSBP4 TNFRSF4 UCHL3 PIBF1 PDIA3 PARK7 GLUL DUT CARD16 SAT1 IGFBP2 LUC7L3 CAPZB MAMDC2 ALDH2 SNRPG PSMA1 KLF2 DCUN1D5 ZBTB44 HSPD1 CD69 RSL1D1 CPXM1 ARPC5L STT3A FTH1 RNASET2 POGLUT2 C11orf58 BTG2 ARCN1 SORL1 EIF3E HNRNPA3 CDCA7 TESC ATP5MJ FTL HNRNPR NFRKB SPINK1 FCER1G PRKDC SLIRP ADK XAF1 USP12 MLEC MTMR2 PCLAF ANP32A PLAC8 MFNG IFI44L COX7B CDC16 MT-ND5 MDFI RPL10 PNRC1 NPC2 HMGB1 ITM2C SLX9 PAFAH1B2 MRPL12 RPS19BP1 FOSB HNRNPD MT-ND1 CXCL8 RPS25 GPAT3 HELLS PBXIP1 CEP57 GYPC ARMH1 RPS4Y1 NKAPD1 JUND MT-ATP6 TNFSF13B EIF4B CAPRIN1 AP2A2 MT-ND4 DDIT4 HEMGN H2AC6 GMFG NFIA HLA-DRB1 SRPRA PDLIM1 CD82 NFE2 RAMP1 BAALC MTIF3 ISG15 LAMTOR2 TSSC4 C1QBP SARAF NDUFS8 DNAJC3 CLTA PPP1R14B TSC22D3 PCID2 HOPX CLEC11A RUVBL1 IFT57 KMT2A PPP1R15A SMC4 RPL34 SRSF9 ATM LRBA PKM UBE2J1 LDHA MDK HSPA5 RAD21 CACNB4 POMC FXYD5 IFIT1 TPT1 H4C3 ODC1 RPL7 AREG SESN1 AURKAIP1 ZFP36 IPO7 BIRC2 TXNIP GUK1 SLC36A4 CD44 PRSS2 CTSD UPF3A FXYD6 IFITM2 CTSC EIF4G2 DRAP1 IER2 UQCRB RCN2 H3-3B SELENOH SDCBP RSL24D1 PAICS SRM TRAPPC4 MT-ND2 S100A4 MGST1 GALNT7 SRGN ID2 ANKRD10 MPHOSPH8 ZNF511 HSPA1B RPL39 NDUFC1 NDUFAB1 POLR1D PFDN5 RACK1 ALDH1A1 PPP1R14A PABPC1 STOML2 TSPAN32 TMSB4X EGR1 VIM LDHB PBX3 ITGA4 RPL11 C1QTNF4 GNG10 ERGIC1 PCM1 MRPL17 IRF7 NDUFB3 IPO5 RCN1 LY6E TRIM44 RPL8 SDHD ADGRG6 RPL27A SMIM24 MYCBP2 CEBPA GNAI2 EIF3H PSMA7 STK24 TMSB10 CUL5 PPIB MZT1 NUP58 PA2G4 EMP3 NME1 NRIP1 MT-CYB NCOA4 N4BP2L2 KTN1 RPN2 PSME2 SAP18 HNRNPAB RPL26 TIMM8B ZFP36L2 HSP90B1 ITGAX SOD1 DNAJB6 DNAJC1 PNPLA2 SPTBN1 CHEK1 S100A16 CALR TPM4 ILK WNK1 ACAT1 NCR2 B2M

Column: 41588_2024_1999_MOESM4_ESM.xlsx-Suppl_Table_6-CK349-Unnamed_4; 41588_2024_1999_MOESM4_ESM.xlsx-Suppl_Table_6-CK349-Unnamed_5
Genes (345): ZAR1L CYP2C18 MTDH CCDC18 PHETA2 HELQ NDRG4 MPND ATOH1 PLPP1 RC3H1 HUS1 UNC13A GMPR TFG PDE4A RPS6 HSPA12B G3BP1 UBXN2B OAS2 SOX17 SMG5 PRPH FBXL7 DSCAML1 FEV CENPF RNF181 H2BC10 SAP18 MIMS1 NLRP11 PTPRK TMEM68 KCTD11 MFSD11 SPACA4 FTHL17 CPSF1 ZNF197 GPAT4 EIF2B1 ZBTB8A SACK1A MARCHF4 MAP3K5 JHY GSTP1 NECAB3 YWHAZ ATP4A IFT25 HSH2D NCOA2 AZIN1 ACOT13 SLX1B NUTM1 PRCP TFAP2C DIAPH1 COX8A FNBP1L FBXL8 TNNI1 CCDC112 ADPGK ATP6V1C1 FSTL5 WWOX NBAS DPYSL5 CTDNEP1 DNAJC10 NTRK2 UNC80 ACSBG2 SYBU FOXH1 JDP2 OTUD7B RBL1 SFMBT2 MGAT3 MUC6 CERS2 TOP3B CEP57L1 CEP55 AMER3 CRISP2 CBX1 HMOX2 NR2E1 NR1D1 CLDN4 ZNF354C SF3B2 EPHA2 DEFB113 RHOD SLC17A5 WASHC2A GPRASP3 CRISPLD2 PNN ARPIN PARP6 MOB3A PWWP3A FAM114A1 TMEM107 FCN3 NUDT6 EIF2AK2 VSIG10 CCDC177 ITGA3 RPAP1 ADGRE3 PURG USP6NL TUBGCP2 KRTAP2-1 LDLRAD3 SERINC1 CENPA RAB8B HOXA5 DDX50 RPL12 AKAP12 SIK3 JADE1 PUSL1 SLC7A7 TCF15 SYNGAP1 FOLR2 MED26 RPGRIP1L NME1 OSR2 ZNHIT3 CYP7A1 TRIOBP NEFL C10orf53 ZFYVE28 ECM1 ZNF546 PALM GVQW3 ZDHHC20 FAS DNM2 RB1CC1 BCORL1 FLT1 DPP7 CCK MS4A14 CDH12 SMIM7 IPPK TCAIM CCN3 CTSC DYNLL1 KCNK17 PPP1R3D CYP24A1 DNAJB1 BCL2L2 IFNG ST3GAL1 ARMCX4 NDEL1 TNK2 AKR7A3 LTBP2 FNTA PTPRU RPLP1 OST4 SCRIB HAS2 ANKRD16 DSCC1 PLAAT4 NELFA ECE2 RASAL2 GON7 CFD METTL23 BCL2A1 CDS1 UHRF1 DMC1 TOPAZ1 MT1E CABCOCO1 ACYP2 EPHA5 CFHR1 USPL1 TP53TG5 GHDC PEX26 ST8SIA6 GPR20 MAML2 HSPA6 RPF2 GATC AP1S1 ZNF439 APAF1 DISC1 AKNAD1 HMGA1 KCNJ4 RBM44 ITM2B SPRYD4 ALDH1A3 TRPM7 BDNF TECR FLT3 RP1L1 MYH10 WIF1 DAGLA HSD11B1L UBL4A ZBED11 PPA2 SMIM14 SAMD4B TLL2 VOPP1 SPCS1 SFRP5 PI4K2A MAP3K20 NAT16 DGKH ZNF787 CUEDC1 COG2 PLK5 ELF1 ETFA GJB2 ADAM19 ALG6 STX4 TCP11L1 ZNF415 SLC71A2 ORC2 SEL1L KDM5A SETSIP ADAMTS4 ELMOD1 RBSN CNIH3 KRTAP4-6 DEFB1 ADAMTS7 SMAD1 LENG9 FBXO32 HES6 ITGA2B VMP1 MAP2K1 CCDC110 TBC1D10C MRPS34 TMEM70 CAMK1D PDHB LNX2 RNF115 ENPP4 MARCKS FEZ1 SACK1H SLC47A1 TAAR9 FKBP15 CCDC166 TAS2R40 KLK15 PRAM1 RIOX1 FGF7 SGO2 DELE1 KLHL18 ZNF684 NME1-NME2 SERTAD3 SESN1 EIF3I HNRNPUL1 SRFBP1 PIP4K2A ODR4 GLB1L3 CRYL1 RFPL4B POLN CPLX1 KRT10 PDS5A COX6A1 LRP2 DOK6 OMA1 RAG1 GPSM1 GREB1L NEO1 SNTB2 CDKN1C MAGEB17 GTF2F2 ERCC6L RTKN2 CCT3 HMHB1 NEDD8 MICU2 VKORC1 NEK5 MFSD2A DMTF1 OLFML2A HPGD

Column: 41588_2024_1999_MOESM4_ESM.xlsx-Suppl_Table_6-CK349-Unnamed_6
Genes (340): RPGRIP1L CRYL1 RFPL4B LTBP2 FNBP1L PIP4K2A USPL1 RBM44 HSPA6 EPHA2 DPYSL5 CDS1 AZIN1 PDS5A TOP3B GMPR CEP57L1 VSIG10 SLC47A1 PPA2 PTPRK HAS2 FCN3 SRFBP1 OMA1 CCDC112 MICU2 DOK6 TP53TG5 NECAB3 KLK15 EIF2AK2 MGAT3 CPSF1 CCK HNRNPUL1 SETSIP HSH2D CCDC110 CDKN1C MAGEB17 FSTL5 CENPF GPSM1 FBXL7 TOPAZ1 SMG5 LENG9 RPL12 DMTF1 PLK5 CRISP2 ZAR1L ORC2 ZNF439 ZNF787 RPF2 NAT16 UBL4A UHRF1 CENPA PRAM1 HMGA1 TAS2R40 FGF7 HSD11B1L ERCC6L SLC71A2 OST4 GON7 CFHR1 RIOX1 FAM114A1 WIF1 NEDD8 AKR7A3 IFNG MFSD11 ARMCX4 HPGD ZNF197 CYP7A1 JHY ECM1 FAS IPPK PI4K2A DEFB1 FLT1 OAS2 DYNLL1 HUS1 ALG6 KDM5A SERTAD3 WWOX TRIOBP VOPP1 RTKN2 SMIM7 OLFML2A ALDH1A3 MAML2 ADAMTS7 TECR GLB1L3 DSCAML1 SOX17 GTF2F2 CNIH3 METTL23 HES6 DIAPH1 PEX26 SERINC1 BCORL1 NDRG4 ZBTB8A UNC13A SPCS1 SYNGAP1 AMER3 ADAMTS4 SACK1A PLPP1 ACYP2 PNN SPRYD4 COG2 MOB3A TFAP2C KRTAP2-1 SAP18 NEO1 FEV LRP2 KRTAP4-6 NCOA2 USP6NL RP1L1 TNK2 KCNJ4 TMEM70 ETFA HELQ CTDNEP1 FOXH1 FKBP15 ATP6V1C1 C10orf53 PPP1R3D GPR20 ITM2B ODR4 ATP4A SEL1L MRPS34 FEZ1 NUDT6 NME2 FTHL17 DNAJC10 PUSL1 TCAIM AP1S1 TRPM7 PURG RBSN BDNF MAP2K1 CLDN4 FNTA BCL2A1 TMEM68 TMEM107 MTDH GHDC AKNAD1 FOLR2 SGO2 DMC1 NR1D1 CBX1 ITGA2B CYP24A1 PDE4A RB1CC1 RHOD ST8SIA6 SESN1 ATOH1 GSTP1 ZDHHC20 NEK5 MUC6 MPND ENPP4 RPAP1 VKORC1 NUTM1 ZFYVE28 ELF1 FLT3 ELMOD1 GATC SYBU PLAAT4 TFG CCDC177 SNTB2 CCT3 DEFB113 OSR2 ACSBG2 COX8A ACOT13 RPLP1 GPAT4 DELE1 ANKRD16 KLHL18 NELFA G3BP1 RC3H1 TAAR9 JADE1 DNM2 SACK1H PDHB EPHA5 DDX50 APAF1 OTUD7B YWHAZ ZNHIT3 SLC17A5 CABCOCO1 DGKH RAG1 ADPGK ADGRE3 DSCC1 TUBGCP2 BORCS8-MEF2B PHETA2 SFRP5 COX6A1 PRPH PTPRU STX4 LDLRAD3 MED26 SLX1B SMAD1 MS4A14 ZNF546 TNNI1 MYH10 MFSD2A UNC80 CERS2 HOXA5 CCDC166 TCF15 DPP7 CYP2C18 ST3GAL1 SAMD4B FBXL8 POLN DNAJB1 NBAS NME1 MAP3K20 JDP2 MARCKS KRT10 LNX2 PARP6 CTSC CUEDC1 HMOX2 NR2E1 NLRP11 CFD SLC7A7 PRCP ZBED11 CAMK1D CRISPLD2 VMP1 IFT25 ITGA3 SFMBT2 SMIM14 CCDC18 CLN3 EIF2B1 RASAL2 MAP3K5 ZNF684 RPS6 TCP11L1 RNF115 SIK3 GJB2 NDEL1 TBC1D10C GPRASP3 CDH12 ECE2 MIMS1 EIF3I SPACA4 RNF181 RAB8B KCTD11 UBXN2B RBL1 CPLX1 TLL2 CEP55 MT1E PALM ADAM19 DAGLA GREB1L NTRK2 HSPA12B SF3B2 FBXO32 AKAP12 ZNF354C HMHB1 KCNK17 BCL2L2 SCRIB DISC1 ZNF415 NEFL

Column: 41588_2024_1999_MOESM4_ESM.xlsx-Suppl_Table_6-CK295-Unnamed_4; 41588_2024_1999_MOESM4_ESM.xlsx-Suppl_Table_6-CK295-Unnamed_5
Genes (92): CCDC73 IL12RB1 TPPP NFIC UTP18 CCDC6 MRGPRX3 DPM3 PAPOLG LRTM2 TMEFF1 CTDSPL2 OTULINL CCDC169-SOHLH2 RBM5 NME2 SH3GLB1 CDC42 PPM1A MYBPC3 BPHL PRP4K KMT5B DCAF4 ST3GAL2 CFAP45 PCGF3 CCT3 RCOR1 EHD3 DBX2 ZNF777 RAB20 CTBS SERF2 GATB RTRAF TEAD2 HYLS1 CLASRP ZNF75A TTPAL ATG7 F10 COLGALT2 CTNNBIP1 CENPF CYP46A1 PPARA SLC27A5 TOMM34 GOLGB1 IDH3A CD4 VTI1B LEMD2 TECR NCBP3 SLC22A5 SOHLH2 BRAF ARL8B RNF32 MATN3 SIAH2 ZNF26 FGFR3 CERT1 HELLS CEP170B MYLK4 ZNF496 CA13 TRIP11 KLF9 PARD6B DCAF13 GNE SEC61A2 FAH SMS YEATS2 ZNF25 MARCHF5 HSPA4 DPM2 UBFD1 RRP9 BMP8B ORC2 SPEM1 LONRF2

Column: 41588_2024_1999_MOESM4_ESM.xlsx-Suppl_Table_6-CK295-Unnamed_6
Genes (92): FGFR3 CCDC169-SOHLH2 TMEFF1 CCT3 DPM2 HSPA4 LRTM2 ZNF26 KLF9 PCGF3 YEATS2 SEC61A2 ZNF496 DBX2 CERT1 NCBP3 CCDC73 IL12RB1 TPPP PAPOLG SMS BPHL CTNNBIP1 EHD3 CLASRP TOMM34 COLGALT2 IDH3A CCDC6 DPM3 CYP46A1 RBM5 BMP8B GNE SLC27A5 FAH MYBPC3 MYLK4 TRIP11 CA13 TTPAL CTDSPL2 NFIC MATN3 DCAF13 NME1-NME2 GOLGB1 RTRAF RRP9 RAB20 ORC2 RNF32 ZNF777 MRGPRX3 CEP170B CFAP45 PRP4K SERF2 SOHLH2 CTBS CC2D2B SLC22A5 HYLS1 RCOR1 CENPF LONRF2 PPARA BRAF VTI1B ARL8B TEAD2 DCAF4 ST3GAL2 GATB PPM1A F10 UBFD1 OTULINL ZNF25 UTP18 KMT5B LEMD2 TECR ATG7 CDC42 HELLS SIAH2 SH3GLB1 CD4 ZNF75A SPEM1 PARD6B

Column: 41588_2024_1999_MOESM4_ESM.xlsx-Suppl_Table_6-CK282-Unnamed_4; 41588_2024_1999_MOESM4_ESM.xlsx-Suppl_Table_6-CK282-Unnamed_5
Genes (534): S100A1 GNA14 RRAS CASP2 SPIN2B CKM FAM120B VGLL3 SLC7A7 RAF1 DARS1 POLI ULBP3 LUM RIN3 GSS KLF17 PLAAT2 RGP1 OR1J1 ITGA7 QRICH2 TNNT3 SERF1A SH2D6 FCRLA ATPAF1 SLC30A9 ARFGAP1 RNF181 PIK3R1 CCZ1B BNIP2 DPY19L3 RNF130 NR4A3 DNAJB6 GABRA1 ADCY3 ZGPAT HEMK1 MEX3C TBX3 ZNF507 NPIPB15 ABHD17A ATXN10 PHF20 PRDM1 KRT19 HPSE2 PARP10 CLIP2 ADH5 CTDSP1 B4GALT5 KIAA1755 ALDH2 MNS1 PFDN2 POU6F1 ARK2N FMC1-LUC7L2 GNRH1 C5orf46 DCAF15 RPTOR CPSF1 TP53I3 ARID1A NR2C2 TCEA2 BICDL2 HACD3 ADAP2 EXOC6 SPATS2 UBR3 ELF4 PBK ECSIT CYB5B PFKP MAEA AFF1 RCAN1 TTI2 ANO8 TBC1D1 ZNF775 CLIP3 PMEPA1 TATDN1 IL10 CCNJL ZNF487 ACTC1 TSC22D4 LSM7 ASAP2 LPCAT2 PIPOX LONRF2 RPS7 CENPM SPSB2 ACSS2 PLIN4 RER1 SLC16A4 WRN GGNBP2 SYNCRIP SERPINE3 SCCPDH INTS2 CCNQ SEMA6A SP6 STEAP4 TCF7 FBXW2 CDK14 GRB10 STARD5 PPIA ADCK1 USP14 ZNF800 PRPH ARMCX3 DPF3 MYL5 UBE2D4 PRKN MOXD1 BLVRA NID1 FCHO1 ASXL1 TIAM1 ARPC1B CDC37L1 SNAI3 VDR DIDO1 MICALL2 XRCC6 ROCK2 UPK3B TNFRSF10B KBTBD3 CEACAM21 HSP90B1 TBC1D23 ZNF516 DCTD RAB31 NEURL1 BIRC3 ICA1L SF3B5 KCNQ1 TGIF1 RBM39 MTCL1 AGTR1 HEG1 RNF20 TRIM67 ATP6V0A1 DMC1 KRT23 RHOH KLK15 PLD2 MAP3K12 DNAJC25-GNG10 NCAM2 RNGTT RBM3 ZNF275 R3HDM2 PCDHB2 NFE2 LRRD1 C6orf136 UPF1 USP39 ZFAND4 NOXA1 NPR3 CACNA1G DUSP2 MT1A ATP5MC1 IDH3A CASP10 GDF11 RALY IKZF4 API5 PIGU C11orf68 CD6 HNRNPK GDF5 YWHAG CDRT4 ZBED4 LETM1 E2F1 PRR36 SRC ZRSR2 BTG1 ZNF813 MPDU1 EBF2 ZBTB7C COX4I2 GSTM5 NTSR1 EIF4A3 KBTBD13 ARRB2 HES6 RPS29 ZNF236 ZNF341 EPCAM ARID2 SPINT2 CBLL1 ELAPOR1 VPS26C ZNF512B F8 NGLY1 RPLP0 MROH8 DENND11 LYVE1 FGF20 LRP11 PRMT3 CTNNAL1 MAGED2 PPP1R8 MTAP IRF5 DGKD DNAAF8 EIF3G UQCC5 KCP ZNF148 ANKRD18A HOXB7 NUDT8 GNG4 TRPV2 XKR5 VAV3 IL6R C4BPA UQCC4 ATP8B4 PIK3R6 KIF26B TES LZIC TSNARE1 HSD17B13 CAPN12 MEMO1 KRTAP4-2 SARNP FIMP1 ZNF682 FANCC SAMD4A PCBP4 CLEC4E KIF17 TRAPPC6A DRC5 SLC39A14 ABCF1 CCDC181 FOXRED2 PXMP4 DOP1B FAM120A H2BC18 ALDH6A1 SMS CDKN1C IFNA21 ANK1 RBBP7 THRB GRM2 TAF1B TACC1 HCFC1 BCL2L1 ESYT2 CNBD2 SLC24A5 TOX4 VAMP2 MFSD1 STXBP5L YPEL2 CLDN34 B3GNT2 DNAH7 GPR180 GPCPD1 ATOH1 LY6G5B CHRAC1 CEMP1 TAF1A SYT12 TMT1A SLC32A1 MRPS6 MRPL57 POLG TEX15 GTF2IRD1 KCNMB4 PLEKHA8 NDRG3 ITCH TKT ZNF43 ABCF2 RUFY1 ETV4 HM13 ZDHHC9 BCL2L10 SETDB2 SCARA3 CA9 AP5S1 MYO1D ZBED8 ID1 MIA ORC1 E2F2 ARAP1 RNASEH2B NOG SLC12A4 RANBP10 BCAP29 FBXO11 GATA4 ZSCAN30 MAVS RABGGTA GJA8 TAF4 KSR1 CCDC85C ZC3H18 COX5A BCL2 ATP8B1 EDC3 DOCK3 DSN1 GUCY1B1 STC1 ANKRD33B TOR1AIP1 B4GALT6 CELSR3 LRP2BP CACNA1B PAH NFIC ATP6AP2 FAM50A TCFL5 CCDC121 SH3BP1 GOLGA8M SEC14L5 HPS4 SDHAF3 LRRK2 KISS1R NOTCH3 TRPV4 ZBTB46 ZNF467 MYOD1 MEIOB NUTM1 ERAL1 SBNO1 DNAJB8 COX6B1 SETX TRIM63 KASH5 KRT17 ANLN ZNF169 ADD3 CYBRD1 ZFP69 MTCL2 ZDHHC2 BAZ1B NDUFA9 RPN2 NCBP3 SPATA6 CACNB1 SKIC3 IPO7 NUDT5 OSBPL2 POLR1H H3C13 SIN3B SAMHD1 MKKS CLDN4 ADO ZNF789 UBA3 RBPMS PDLIM5 ADRA2A PWWP3A COBL TMEM143 ZAN WASF1 GCNA STON2 DUOX2 EXTL2 IGFBP5 HEXA CUX2 MT1E CLU ELOA MCFD2 ARHGEF10 SP7 SMAD5 TOB1 WDR54 HK2 SLC12A9 SHC3 NKAIN4 MAPRE2 ZCCHC3 SNX27 RPS3A TMED10 RAB5IF PRDM10 RASGEF1C PLEKHA2 CHRM1 RHOD CHMP4B ZNF79 CEP290 ERBB3 DAGLB PLEKHH2 FLVCR1 ZSCAN23 GLO1 RTL9 URGCP-MRPS24 PLEKHA3 BICRA UQCC1 ANKRD29 TGIF2-RAB5IF GABRB2 RNF32 TRPC4AP AGBL4 C1orf198 KCTD2 GMCL1 ATP6V0E2 CNTNAP1 ZNF335 COA5 RELB VGF INO80C ARMH2 MAN1C1 TMEM86A EIF2B4 PRMT7 ARPP21 FOXK2 ACVR2B SEMA3A C2orf15 USP18 GAS7 MAPKBP1 RAB38 HES4 RAD17 NIPSNAP1 NT5C3A NPB PSMB11 PIWIL2 P2RY1 RNASEK LSM6 AAR2 PDGFA

Column: 41588_2024_1999_MOESM4_ESM.xlsx-Suppl_Table_6-CK282-Unnamed_6
Genes (530): KBTBD3 MPDU1 PLD2 FANCC COX6B1 DOP1B MFSD1 MKKS RNASEH2B GLO1 SYNCRIP PRPH CDRT4 ABCF2 KISS1R PIWIL2 LYVE1 LPCAT2 NID1 SPSB2 ZAN HK2 FBXW2 EIF4A3 SBNO1 ZNF341 BTG1 SCCPDH UPF1 ADCY3 LRP11 ZNF487 SRC ECSIT MAVS GSTM5 BCL2 IDH3A EPCAM ID1 PRKN RAB5IF SLC30A9 FOXRED2 TGIF2-RAB5IF API5 RNF181 FLVCR1 KSR1 B3GNT2 ANKRD18A MTAP ANKRD33B CCDC85C CLU IRF5 GPR180 NPR3 TIAM1 MEIOB FAM120A ITCH BCL2L10 ZBTB46 PFKP BCL2L1 EIF2B4 QRICH2 NDUFA9 E2F1 PPP1R8 TTI2 HEG1 SERF1A C11orf68 PDLIM5 YWHAG ZNF148 ARID1A TP53I3 H3C13 R3HDM2 TATDN1 HEMK1 FBXO11 DNAJC25-GNG10 KCNQ1 ARRB2 TMEM86A DPY19L3 ZBED4 CLIP2 ACSS2 RBM3 TOB1 TBC1D1 CACNA1B ZNF516 ZDHHC9 DNAJB8 RGP1 KLF17 ERAL1 MAEA PRMT3 H2BC18 CHRM1 TMT1A PCDHB2 BICDL2 NUTM1 UPK3B ZNF775 TMED10 MIA WASF1 ZNF789 KRT23 MCFD2 SPATS2 CNBD2 SLC32A1 ERBB3 TGIF1 HNRNPK NFIC RRAS ARAP1 ADAP2 VAV3 ELF4 BAZ1B NDRG3 USP39 GMCL1 RCAN1 COBL UBE2D4 CD6 PSMB11 MAPKBP1 ZNF275 VGF ADD3 RPN2 LRRD1 CLIP3 YPEL2 F8 HSD17B13 SEC14L5 MEMO1 OSBPL2 DUOX2 GNA14 DNAJB6 PLAAT2 NTSR1 KCNMB4 POU6F1 CASP2 MAP3K12 SPIN2B TMEM143 CTDSP1 UBA3 UQCC1 MYO1D GATA4 PFDN2 LRP2BP PLEKHA2 USP14 CBLL1 TCF7 TOX4 NT5C3A KRT17 S100A1 LZIC SLC7A7 ZNF800 DUSP2 RNGTT SLC39A14 RAB38 GDF5 CDK14 TNFRSF10B PIPOX ZGPAT ARPC1B ELOA RHOH ANO8 POLR1H ULBP3 SHC3 GABRA1 BNIP2 ASAP2 CEMP1 FAM50A PLEKHH2 TOR1AIP1 TRPV4 SP6 COA5 MRPL57 SKIC3 COX4I2 ANK1 ATP6AP2 DGKD KBTBD13 STC1 ARMCX3 FGF20 LRRK2 ATPAF1 RELB USP18 RBBP7 KASH5 CACNB1 NUDT8 PIK3R6 AAR2 ZSCAN23 FOXK2 ACTC1 SAMD4A URGCP-MRPS24 SLC16A4 TBX3 RHOD UQCC5 ROCK2 PRDM1 EXTL2 HSP90B1 LONRF2 ZRSR2 NPIPB15 SNX27 STARD5 CLDN4 ALDH2 CKM SEMA3A INTS2 DAGLB ZNF236 MYOD1 CTNNAL1 NEURL1 DCAF15 DARS1 EBF2 AGTR1 CEP290 RIN3 TAF1A SPATA6 PAH BCAP29 CAPN12 RPTOR ARID2 TRAPPC6A MAPRE2 CCNJL NR2C2 RNASEK ETV4 HES4 DMC1 SEMA6A C6orf136 ATP8B4 ANLN C5orf46 MICALL2 CLEC4E HEXA HACD3 GTF2IRD1 SCARA3 DPF3 CUX2 ARPP21 PCBP4 SF3B5 ESYT2 CHRAC1 GNRH1 CCZ1B PLEKHA8 CNTNAP1 RNF130 KIF26B TES VAMP2 LSM7 VDR TNNT3 HOXB7 DNAAF8 SLC12A9 LUM ATP6V0A1 VPS26C UBR3 HES6 RNF32 BIRC3 PRDM10 RASGEF1C SLC12A4 FIMP1 ALDH6A1 KRTAP4-2 SIN3B EDC3 LETM1 PPIA SERPINE3 SARNP ZNF169 AFF1 KCTD2 ATP6V0E2 RPS29 VGLL3 ZFAND4 OR1J1 CCDC121 COX5A XRCC6 PDGFA GUCY1B1 ZBED8 PLEKHA3 MT1E MNS1 NGLY1 RAF1 RUFY1 DRC5 MYL5 TCFL5 NIPSNAP1 RANBP10 PBK WRN PIK3R1 ZNF79 NOTCH3 TRPC4AP RER1 ADCK1 GRM2 GNG4 GCNA MAN1C1 KCP ZNF682 CACNA1G AP5S1 WDR54 GSS EIF3G RABGGTA SH2D6 TEX15 LSM6 C4BPA GRB10 XKR5 NCBP3 STXBP5L RPS7 ZNF813 RALY SH3BP1 CDKN1C STON2 RPS3A RNF20 INO80C ARK2N GOLGA8M ZDHHC2 ORC1 MOXD1 CPSF1 CCNQ SLC24A5 ARHGEF10 ZNF335 RAD17 DIDO1 CEACAM21 HM13 GPCPD1 PIGU CCDC181 THRB NOG SYT12 ATXN10 HPSE2 TSNARE1 IFNA21 TAF4 TRPV2 RBPMS NFE2 EXOC6 RAB31 CASP10 ZNF43 PLIN4 ATP5MC1 RPLP0 HPS4 ANKRD29 TCEA2 ZFP69 TRIM67 RTL9 FCRLA BICRA NR4A3 E2F2 POLI C1orf198 GDF11 CYB5B ADO SETDB2 DNAH7 PRMT7 GGNBP2 KIAA1755 ASXL1 ABCF1 POLG ELAPOR1 TBC1D23 PMEPA1 B4GALT6 GAS7 IGFBP5 NUDT5 SDHAF3 FCHO1 RBM39 ICA1L MEX3C LUC7L2 CDC37L1 PARP10 IPO7 TACC1 TKT MTCL2 DOCK3 HCFC1 ADH5 SP7 ZCCHC3 DCTD GABRB2 SNAI3 ITGA7 ZSCAN30 ARFGAP1 NKAIN4 STEAP4 ZC3H18 ARMH2 DENND11 FAM120B SETX TRIM63 IL10 ABHD17A NOXA1 ATOH1 MAGED2 UQCC4 KRT19 SPINT2 MTCL1 ACVR2B IKZF4 CYBRD1 CA9 KLK15 TAF1B ATP8B1 KIF17 SMS B4GALT5 ZNF512B TSC22D4 ADRA2A GJA8 NCAM2 AGBL4 BLVRA CHMP4B CENPM MROH8 IL6R LY6G5B NPB MT1A ZNF507 CELSR3 SAMHD1 ZBTB7C ZNF467 PHF20 PXMP4 P2RY1 DSN1 SMAD5 MRPS6
